Paper: PMC9396939
Source: Rummagene, which extracts columns of genes from supplementary tables. Genes are given as human symbols even where the study used another organism, and not in the table's order.

Column: supplementary_table_8_ddac031.xlsx-RefSeq-Gene; supplementary_table_8_ddac031.xlsx-UCSC-Symbol
Caption: diseases or traits, and evidence for deleteriousness (CADD score) (Supplementary Material, Tables S3 and **S8**)  Click here for additional data file
Genes (13): COL18A1, COL22A1, DLGAP2, GPC5, HLA-DQB1, JARID2, MAGI2, MECOM, OSBPL10, OSGIN1, PDE4B, STOX1, ZNF385D

Column: supplementary_table_8_ddac031.xlsx-encode-Feature_Type
Caption: diseases or traits, and evidence for deleteriousness (CADD score) (Supplementary Material, Tables S3 and **S8**)  Click here for additional data file
Genes (17): CBFA2T2, E2F8, EP300, GATA3, HDAC2, KDM1A, NFATC3, NFIC, NR0B1, POU2F2, SIX4, SOX6, SPI1, STAT5A, TBX21, TEAD4, THRA

Column: supplementary_table_8_ddac031.xlsx-Ensembl-Symbol
Caption: diseases or traits, and evidence for deleteriousness (CADD score) (Supplementary Material, Tables S3 and **S8**)  Click here for additional data file
Genes (14): COL18A1, COL22A1, DLGAP2, GPC5, HLA-DQB1, JARID2, MAGI2, MECOM, OSBPL10, OSGIN1, PDE4B, PRKD1, STOX1, ZNF385D

Column: supplementary_table_8_ddac031.xlsx-Ensembl-Gene
Caption: diseases or traits, and evidence for deleteriousness (CADD score) (Supplementary Material, Tables S3 and **S8**)  Click here for additional data file
Genes (13): COL18A1, COL22A1, GPC5, HLA-DQB1, JARID2, MAGI2, MECOM, OSBPL10, OSGIN1, PDE4B, PRKD1, STOX1, ZNF385D

Column: supplementary_table_8_ddac031.xlsx-GAD-Gene
Caption: diseases or traits, and evidence for deleteriousness (CADD score) (Supplementary Material, Tables S3 and **S8**)  Click here for additional data file
Genes (42): ABCB1, ACOD1, ANG, ANK3, CALN1, CAP2, CDC14C, CDH3, CNTNAP2, COL18A1, COL22A1, COLQ, EIF2AK1, EPHB2, FHOD3, GC, GPC5, GUSB, JARID2, KMT2C, LRRN1, MAGI2, MECOM, MTF1, NCAM2, NRAS, OSBPL10, OSGIN1, PDE4B, PEMT, PHTF2, PSG1, PTPRN2, RET, SEMA3D, SPEN, SPPL2C, STOX1, TNP2, TPO, ZNF32, ZNF385D

Column: supplementary_table_7_ddac031.xlsx-Tabelle1-Unnamed_3
Caption: (IDT) and Fluidigm® DeltaGene assays were designed for genes of interest and housekeeping genes (**Supplementary Material, Table S7a and**)  Click here for additional data file
Genes (24): ABI2, AP1M1, B2M, CBX6, CDKN1C, CDKN2A, DNMT3A, DR1, FAM111A, FOXG1, FOXP1, GATAD2B, HIPK2, IGF2, IGFN1, MDM2, MED28, OSGIN1, PDZD8, PRKD1, RPL13A, SAXO6, SMAD2, YAF2
